Paper: PMC13753672 (part 38 of 61)
Source: Rummagene, which extracts columns of genes from supplementary tables. Genes are given as human symbols even where the study used another organism, and not in the table's order.

Column: PTR-40-6154-s001.xlsx-Sheet1-Unnamed_108
Genes (276): SAA1, DRC9, MGST1, ADAMTSL2, TESMIN, FRYL, AOX1, KRT8, KLHL21, DEPDC7, MMP8, ENTPD5, SLC1A2, FZD4, ASGR1, FTL, DHRS3, CSRNP1, POU2F2, PITPNC1, SLC43A2, CMYA5, MOAP1, DPEP1, PIK3C2B, OBSCN, IER5, BDH2, CYB5A, PTGS2, ACKR2, PLIN2, ABCC4, RAP1GAP, KRT76, VGF, ALDH3A1, NEURL3, GCH1, MMD, IER3, IL1A, GDPD1, TNFRSF21, OLFM1, LTA, MGP, ELFN1, LGR6, SYNGR1, DUSP1, PPFIBP2, SYN2, GAREM2, IL12RB1, LSMEM1, BTG2, ICAM1, MARK1, NWD1, UBXN11, TDRP, CITED1, EHF, SLC39A4, XDH, SLC25A34, NAPSA, ATP8A2, CD300A, TNS4, NQO1, RBP2, RNF183, ABI3, HMOX1, CSF2RB, SORD, GDNF, GFI1B, PCCA, JUNB, SNTA1, EPAS1, GPC1, FER1L6, CD68, DUSP2, CAGE1, PHLDA1, CCRL2, UBC, PRKAR1B, CD93, GIPC2, C2, KRT16, NRXN2, FMO5, PPARG, CXCL1, PTGIR, PCDHA9, FOLR1, MMP3, MIMS2, LIPE, STEAP4, CRACR2A, GCLC, GSTA1, WFIKKN1, P2RX1, PLCB2, CCDC152, CPM, ANGPT4, MYBPC3, CCDC30, CDK2AP2, CELSR2, RAB20, BAMBI, MMP13, NR4A3, DGAT2, TTN, SLC20A1, H2BC12, CCR7, DYRK3, ACAA2, SAA2, AOC1, PADI2, CIAO3, SCML4, PLIN4, H4C8, EEIG1, GP1BA, UAP1L1, ABCC2, DLGAP2, PDE2A, ANGPTL4, ABLIM2, MTTP, CPT1A, PDK4, TIMP4, SLC40A1, GDF15, SLC22A23, EEPD1, NOS2, SRPX2, SSTR5, TXNRD1, H4C9, RGS8, KCTD19, P2RX7, PDE1B, CCNO, VWF, ENPP2, LEF1, CD300LB, FGF17, IL36G, SLC11A1, LRRC4B, WDR93, ESD, PRAM1, H1-2, RHPN1, SRXN1, AGRP, TMEM179, TMEM202, MREG, VGLL4, APOE, SQSTM1, B3GNT2, EGR1, PLET1, ALOXE3, MMP10, PGD, AGT, PRG2, RAPGEF5, TRIM63, ZXDA, ALPL, STYXL1, ACSBG1, HPX, RGS4, ZFP36, CYFIP2, GSTA3, TECTA, H2AC6, CSF2, CFB, LRRC14B, FGF23, ITGB2, CALR3, PRTG, VTCN1, RNF43, LIF, LVRN, NPY1R, CAMK2A, AQP8, ST6GALNAC2, WFDC3, EEF1A2, ATP8B3, GSTA2, CYP1A1, FGFBP1, GSTM1, FAM180A, MAMDC2, TNFRSF9, NYX, DUSP4, FRAT2, GLUL, CEBPB, ADAMTS15, BDKRB2, GRHL1, KRT14, LRP4, GSTA4, PHOSPHO1, MAB21L3, PLCD4, VNN1, SLC48A1, SLC22A5, SH2D3C, COL20A1, ASB4, FOS, MAOB, HMGCS2, CUTC, CTSW, DLGAP1, DNMT3L, S100G, GSTA5, KRT6A, ISCU, TMEM158, H3C11, FLCN, LIX1, ISLR2, RNASE1, SGCA, SORT1, A4GALT, ADH1A, COPRS, ZMYND12, LRRC24

Column: PTR-40-6154-s001.xlsx-Sheet1-Unnamed_109
Genes (901): HOOK3, COX6A2, KLHL28, PKIA, POLQ, RNF141, JAG1, NEXN, KRT80, KNTC1, CLCN6, ECEL1, LUC7L3, FILIP1L, LYSMD3, E2F7, IPO7, ME3, PARP16, CACNA2D1, FOXRED2, SLC7A1, UBE2C, PNLDC1, ADGRG6, CENPC, AKAP11, CAPS2, PSPH, KIF24, SH3TC2, PHEX, PAX8, BCL2L15, PIK3C2A, PHYHIPL, MSMO1, SMC6, BUB1, HACD4, CCN4, TNFAIP6, KRT15, C1QTNF5, UPF2, NUPR1, RAD51AP1, NRM, NOVA2, ACSL3, CSPP1, CREB5, NOX4, GDAP1L1, ATF5, PLK1, FNDC1, PANK3, LRRC4C, HAUS6, TASOR2, LMBRD2, SYN3, UBASH3B, MANEA, ALDH1L2, WASHC4, PRRG1, DCHS2, HDX, NOTCH3, GGT6, MAN2A1, ZFP62, TENM4, CENPK, TLCD3A, ESCO1, PKMYT1, HELLS, PREX2, SLC6A9, MARCKS, TUBA1A, NSDHL, OXR1, PSAT1, HSPB2, CARS1, TEDC1, RAP1A, FADS2, EPRS1, ALDOC, SPNS3, TRAF3IP3, HAS1, OAS3, SOCS4, CREB3L1, PALM3, LARP4, GPR85, RBM26, STON2, MT-ND6, ANO1, PRR33, CEP83, HMGN5, SHPRH, SGCD, CCDC88A, TMX3, KRT19, STC2, LRP2BP, PPIG, PRUNE2, OAZ3, BASP1, ZNF260, RBM41, TAS1R2, KTN1, MINDY2, CEP112, INHBA, ARNT2, CDC50A, EXOC5, DNM1L, BRAF, GLI1, ATP13A3, RASSF4, UHRF1, MVK, PCM1, SYCP1, BLM, LAMB3, TUBB3, SYNGR4, MBLAC2, STARD4, KNL1, CD2AP, CUBN, CCAR1, MBNL1, SHOC2, CDC6, SCAPER, STAG2, AHR, FAM124A, TBC1D8B, TOP2A, TBC1D31, BDP1, MT-ND4, DNASE1L3, FLRT2, PCMTD1, SMC4, GK, PLA1A, RECQL4, YY2, FXYD3, CFAP210, ATAD2, CIT, ARHGAP33, CEP135, SLF1, KIF15, JRKL, FXYD5, GPR137C, GALE, ERG28, RSF1, MYSM1, NLRP2, LIPG, CYP51A1, ZFC3H1, KIF14, E2F2, ZNF292, P4HA2, BTBD8, ADAMTSL4, TM6SF1, TAGLN2, CIP2A, EFNB2, ROCK1, IREB2, VPS13A, XK, HYLS1, GRAMD2A, CYB5R1, HMGCS1, ZFX, NSRP1, PSD3, ADAM9, GLS, NFE2L1, TMTC3, SLC1A3, PTPN4, DENND2D, APLN, FMR1, ARHGAP5, E2F8, MVD, FAM111A, LRR1, TMT1B, CNTLN, RGS11, ANKRD26, TCEA3, KIF20B, SELENOT, ABHD18, DCN, DPF1, TOPBP1, FER, TNC, CCDC82, AKAP9, CHMP4C, KRAS, GBP7, CELF2, TAF1, SAMTOR, CLK1, KCNN3, THOC2, ATP6V0A4, C1GALT1, ITGBL1, ABCA4, KIF5B, SEMA4G, TTC14, DUSP8, PRSS27, IGF1, MT-ND2, ANGPT1, PCYT1B, XIAP, SEPTIN7, ZGRF1, MKI67, HOXC13, CWF19L2, THPO, ZBTB20, SPRR2B, AARS1, COL1A1, P4HA3, SEMA6A, NUAK2, ANXA8, INPP1, LGI4, FBLN2, CTBS, RASA1, RGS2, MOSPD2, TLR6, NCAPH, SLC12A2, AQP1, TEAD1, MYADM, CCNB1, PI15, SORBS2, DNAAF3, ZFP37, RRM2B, SMC3, KANTR, SLAMF8, GPX1, IQGAP3, FIGNL1, PRELID2, MX1, PWWP3B, CASP8AP2, S100A11, FGF21, ABI3BP, MTHFD1L, DMXL1, CCNA2, OMD, SELENOH, FMN1, PLAG1, MBNL2, CLDN19, GCAT, SLC16A3, BRCC3, FOXM1, DUSP23, NCAPG2, PRPF39, DDAH1, PHIP, TOP2B, DHFR, CENPE, COPS2, BMPR2, TBX6, THY1, UTP14C, CLCN1, DHCR7, PLCB4, CTH, ODF2L, MYO9A, SMC5, ZNF148, SH3RF2, PGAP1, BCAT1, RBM25, RSBN1, FCHO2, TMEM263, VGLL3, ELAVL2, FNBP1L, TAGLN, ATRX, GCC2, PRKG2, DCK, CD72, EFCAB3, LONP1, TCF19, RPS6KA3, PPP4R3B, ELL2, PCYT2, HDC, DDIT3, SQLE, CARD10, NUSAP1, DDIAS, MCM5, CAV2, CCND1, GARIN1B, EIF5A2, FADS3, IL1RN, NEIL3, CLMN, RP2, KLK10, MPHOSPH8, RAB27B, PLK4, TASOR, SEMA4D, CKAP5, TUBB, ERCC6L, SPATA20, DPY19L4, TICRR, KIF18A, COL6A5, HAS2, SHCBP1, KIF11, SCX, ASNS, CYP11B1, POLK, APC, PPEF1, TMEM97, ARHGAP11A, CASP14, APOBR, PKP1, ANKRD1, CEP162, USP9X, TUT4, FDPS, PRC1, PMVK, UBA6, LSS, ZMAT1, ADAMTS6, SAMD9L, SACS, CHAC1, THSD7A, SMC2, WFDC12, BRCA2, CENPM, CHM, ZBTB4, PRRC1, RFX7, MT-ND5, GJB5, RRM2, AACS, ZDHHC21, MAP9, HTRA4, VCAN, NXPH4, FAM76B, RBM20, TRIM43B, HSF2BP, PTPN5, PYCR1, RELL2, PANK1, GIPC3, ERBIN, UNC13C, CHIC1, PAPPA2, MIS18BP1, DDX60, ITGB4, PURA, HYCC2, SNAI2, SCRN1, ULBP1, ERO1A, TUBB2A, TRIM29, DIAPH2, GP1BB, TMEM171, SVEP1, H2AX, DACH2, HIGD1A, FSBP, CHD9, ANXA2, ADAMTS16, ASPN, SCD5, LFNG, PALS1, ZC2HC1A, FAM199X, CCDC39, SH3GL3, ETV1, SPRY1, CEP55, ABCG4, ARID4B, GPC4, SOX9, IFI44, LTO1, INSIG1, FANCB, AIG1, NDRG4, WWP1, NECAB3, MTCP1, ASCC3, EIF2S2, CYB561, CDC27, ALOX5AP, ECM1, PROKR1, ZFYVE16, CCDC15, LXN, SCAI, BRICD5, SPOPL, TM7SF2, PAPOLB, RANBP2, CBLN3, TAOK1, PCDH18, NAALADL1, LRP8, CLVS1, PI16, GGT7, RSAD2, LPAR4, PLEKHA4, PBRM1, OSR1, HID1, SH3BGRL, ADGRE5, CALU, ADAMTS5, COL28A1, BIRC5, NUF2, TRIP11, DDR2, PSIP1, SAMD5, DIAPH3, CNTD1, CLSPN, MTHFD2, BOD1L1, ARHGEF15, ECT2, LDHA, AQP5, POLE, KLK14, NFIB, GPC3, PHF19, ADAM8, TG, ARHGAP29, TDRKH, KIF21B, LRIF1, ANGPTL6, MTFR2, KIF5C, SULT2B1, NCAPG, ATP2A3, SASS6, POSTN, INCENP, ANKRD12, CD34, ANLN, PLA2G4C, PKNOX2, OSBPL8, CPOX, SRD5A1, SEMA3G, ITIH2, PDE1C, SPACA6, EFNA2, RMI2, TUBB2B, UGGT2, SCLT1, RUBCNL, CDK1, HSD17B7, HAUS3, YES1, SWT1, DGKA, SLC7A5, MAP3K14, CAV1, PCK2, TNMD, SFXN2, FST, LCORL, SMIM15, TANK, ETV4, POLR3G, LRRC27, MCUB, WDR38, FBXO5, TMED5, LOXL4, OTUB2, TACC3, ZBTB41, ADAMTS1, SLURP1, HGF, DHCR24, OSTN, CEP295, SCD, BNIP3, PCGF5, CDC25B, F8, DTL, ESF1, NCALD, CCNC, GALNT18, TUBA1B, SUSD2, HLTF, HYAL1, PLAU, DEK, DHRS9, ADRA1D, ATAD5, MAP6, PHGDH, KPNA2, FDFT1, CORO2B, TIPE1, FCRLB, TMEM184A, MRAS, ELOVL6, WDR72, NBEAL1, FBXO48, ACACA, NES, PRR11, GPER1, CALCRL, VEGFD, LRCH2, CD46, MYBL1, NPFF, CDH17, NTRK3, UVSSA, MATR3, CCDC186, ARSJ, PAPSS2, KLF6, LRRC17, RIN1, ZDHHC20, PCDHA5, NPR3, ONECUT2, BNC1, MIS18A, MARCHF7, APOL6, H3C10, RASGRP3, TRPM7, ZNF431, CCDC66, CEP170, SPIN4, UBE3A, DOCK11, PPP1R3B, U2SURP, ALDH18A1, SMARCA1, DYNC2H1, BRCA1, RBL1, RB1CC1, CNGA2, RBMS3, SELENOW, PFKFB1, GPR173, CEP85L, RO60, PPP2R3A, KIF18B, VMA21, FUBP1, TRPV2, SPC25, PTN, CENPQ, BRIP1, ADM2, DEPDC1, MMAB, STK3, STIL, CLN3, GPR39, HTRA1, SLC25A35, ATP11C, SLC18A2, BCORL1, USP34, ACSS2, CCDC34, TLR3, CXCL10, TLCD3B, CD248, BARD1, COL5A3, PIANP, ARHGAP19, PGGT1B, NPAT, PCLAF, LPP, ESCO2, NIPAL1, DZIP3, REV3L, ZDHHC9, IL1RAP, TTYH1, VEPH1, WT1, RESF1, CHRD, GREM2, FABP5, CCNE2, FAM20A, SC5D, TMEM45A, BRWD3, SFRP2, CD53, MAP2K6, CLOCK, GLT8D2, CERS4, HMMR, COBL, GRIA1, HECTD2, AURKA, SOAT2, ADAMTS12, FBLN5, SSB, GDPD3, IP6K3, TK1, CDHR1, KLHDC8A, TRIB3, PDK1, MAGT1, GEN1, GADD45B, SERPINE2, GULP1, TMEM255A, PCDH19, RIF1, GPR35, ASPM, EFCAB11, ITGA1, CATSPERD, ANKLE1, NIPBL, PVRIG, IGIP, DEPDC1B, ACLY, ANK2, XPNPEP2, KATNBL1, SAP25, SPON2, RTN4RL2, S100A10, PHF20L1, TSC22D3, NEGR1, ACAT2, ABCB7, IKZF2, CEP290, LPIN1, BCL11B, AMOTL2, PSD4, RFX3, MAGI3, RBBP8, SLTM, P2RX3, GATA3, CDSN, ANKRD35, COL3A1, HMGCR, CALML4, MTM1, TNFRSF18, MYBL2, LMNB1, EPHA4, HHIPL1, FAM114A1, SERPINB2, SPON1, FASN, MUC1, SNX13, FAM13C, GPT2, YTHDC2, GPR162, KIRREL3, RAB30, TUBA1C, CEP192, PRSS22, CENPF, TLR1, NEMF, ANKRD37, STYX, TIMP3, ACBD5, MT-ND1, SHMT2, MT-ATP6, LRRCC1, NXT2, CHEK1, SLC1A5, MAP1B, MASTL, REXO2, FAR1, CDCA2, G2E3, AURKB, POLA1, GAPDH, FAT4, CCNF, ROCK2, RAB39B, PARPBP, TPI1, ATP10A, TPR, CCDC18, HES7, ACER3, ACSL4, TTK, LDLR, HOXA3, PCDHGA8, GADD45G, KRT13, MXD3, EEA1, SMARCAD1, CNIH2, FAM131B, LCTL, MPP2, IDI1, CHML, SLAMF9

Column: PTR-40-6154-s001.xlsx-Sheet1-Unnamed_111
Genes (980): AP1S2, ADAMTS6, TMEM255A, MED13, CCNC, KLHL28, RIPPLY1, SLF1, B3GAT2, CSPP1, NFIB, LRRC17, NEK1, IL1RAP, ZBTB37, CD2AP, EPC2, LRRCC1, CCDC18, MAP3K9, MR1, TCEA3, INHBA, UBE2V2, RSRC2, LYST, ARHGAP5, TSGA10, VPS13A, PRPF39, LIMS1, ANKRD26, PTPN5, TMEM120B, CATSPERD, RFX3, GBP6, CBLN3, ERCC6L2, TOP2B, UGGT2, CD274, SAMTOR, LRP2BP, TAX1BP1, BLZF1, XPO1, LPAR4, CCNG1, CLOCK, SLC6A9, FNIP1, RPS6KA3, BPNT2, ASCC3, SMIM10L1, CDH23, UPRT, CD46, ZBTB20, POLR3G, SYCP1, RBMS1, NXF3, RAB30, RBMS3, PI15, RAB11FIP2, MIER3, SPOPL, DCUN1D1, GMFB, CHML, ATRX, ZEB1, UPF3B, THOC1, SMC4, ZNF260, SORBS2, RLF, WNK3, HOXD3, CDC42BPA, GLP2R, ERO1A, STX11, MAP3K2, ULK3, MGA, GOLGB1, NAA15, ITSN2, SETD2, FCHO2, TRPM7, LRRC39, KPNA3, ETAA1, CDO1, EIF3A, MASTL, CCDC186, ONECUT2, H1-4, IGIP, SC5D, BCLAF3, NPAT, CNGA2, VCPIP1, POLR1F, MT-ATP6, PGAP1, DBT, USP45, GAS2, GLS, ZNF292, HID1, ATXN7L1, RALGAPA1, RO60, MVD, PPM1K, EFHC1, ATP13A3, CACNA1A, VEPH1, AKAP11, TUBB3, SMC5, MOSPD2, PSCA, LRCH2, TPR, OSR2, SNX16, MBLAC2, DENND2D, B3GNT6, BOD1L1, DHRS9, RMI1, PCDHB16, MFSD2B, TENT5A, TBC1D8B, MALT1, GCC2, ATF2, PDZD8, ZFC3H1, JAG1, NSUN3, DCN, STAG1, DDX60, ZDHHC21, CRBN, APOD, GPR146, PSD3, CAV2, AXDND1, ZBTB6, SCN2A, SETX, KIF21B, MBTD1, CFAP100, KRIT1, ZKSCAN8, MPEG1, CEP162, CTDSPL2, ODF2L, RSF1, HSPA4L, ARFGEF1, FNBP1L, ARL13B, ZKSCAN2, RBBP8, HAUS3, ATP11C, CWF19L2, H3C14, RANBP2, MOB4, DNM3, CEP350, FGF21, ADAMTS12, CLK1, SACS, MUC2, SIRT1, FMR1, C1GALT1, GPR137C, BMPR2, SPIB, NUFIP2, PALS1, DDX10, ATAD2B, PROKR1, NFAT5, TBX6, SAMD9L, RB1, NSRP1, ITIH2, MAP2, DYNLT3, TRMT13, CCAR1, ACVR2A, ZBED6, EDN1, MYBL1, ZUP1, VGLL3, NOX4, PPARGC1A, CDKL2, KIF18A, ADAMTS5, TMEM106B, IKBIP, CCDC169, CHMP4C, IDI1, SMC2, TRMU, ZFP37, ANKRD12, ZFX, KCNRG, PHF19, TIA1, YTHDC2, MICU3, ATR, INO80D, MIER1, SLC25A36, ABHD18, MBNL1, LNPEP, SRSF11, DPEP2, NCOA7, SCAI, TLCD3B, IFI44, EFCAB7, YTHDF3, RBM20, MX2, RUNX1T1, SCLT1, SPACA6, TAOK1, RTP4, CFAP97, CHM, ESCO2, CXCL10, SFRP2, ZDHHC20, IFIT3, RGS11, PLEKHA1, POLA1, GHR, CENPF, KTN1, DGKH, FPGT, SECISBP2L, ECSCR, RGS17, TMF1, FAR2, IMPACT, SPON1, DRAM2, SLK, ZBTB41, NDRG1, LRRC4C, TLR7, NIPBL, TRIM33, MT-ATP8, PKN2, YOD1, USP32, STYX, DIAPH2, MT-ND5, LIMS2, ICE2, USP34, AGO3, REP15, SMARCA1, TOGARAM1, FAM124A, TANK, THOC2, MTF2, CYP11B1, ASPA, TRIB3, APPL1, HGF, MAP9, SLC7A3, PCM1, LMBRD2, UNC13B, DCLK1, EPRS1, STXBP3, KCNN3, PRUNE2, AFAP1L2, AGBL3, ZCCHC7, CASP8AP2, GNG3, MID2, CFAP251, LRRC55, HAS1, PPP2R3A, NPR3, CCDC66, ADAMTS1, RBM25, CCDC112, SLC35G2, EIF5A2, UVSSA, CLCN3, NR3C1, USF3, PHIP, ARHGAP26, GIPC3, STEAP2, EMC2, ZBP1, LUC7L2, MBNL2, RBM41, CEP70, IREB2, UBN2, ADSS1, TCF4, ECM2, SYNC, CLN3, SENP7, SMC6, EIF5B, BDP1, IGF1, COXFA4L2, FAM111A, TASOR, SENP6, ACSL4, PCMTD1, BRAF, ETNK1, JRKL, BDNF, SLC16A4, KLF6, YPEL4, RAPGEF6, QSER1, MANEA, RNF207, BRCA2, PCDHGC5, SLC18A2, MYSM1, SPHK1, CHIC1, ARHGAP12, TMEM95, AKAP9, TRPV1, ANGPTL6, PCDHGA11, ASH1L, SEMA4D, NEXN, VCAN, RNF170, CCNT2, MEF2A, RAB27B, PRKDC, GFRA1, LIN7C, OFD1, TMEM170B, CCSER2, FAR1, ZMAT1, NUCB2, HIF1A, TDRKH, IKZF5, BCL11B, PGGT1B, AIG1, CEP135, HOOK3, ATAD2, VPS37A, PAXBP1, DMXL1, PWWP3B, SPATA1, PIBF1, DAAM1, CCDC141, MT-ND6, ALKBH8, ATM, SLC4A7, CCDC82, RORA, PAK3, ASXL2, ANGPT1, G2E3, MIS18BP1, USP9X, LPO, CHD9, ADAM33, CHPT1, KBTBD8, HFE, CSDC2, MPP7, RAPSN, ZBTB10, MAGT1, TRIP11, COL28A1, FAM151B, LARP4, HERC6, ZNF148, H3C6, CEP83, STX1B, TMEM236, CLCN1, RGS2, CNTLN, TFAP2A, CEP295, EEA1, EIF2AK2, RPS6KB1, FAM199X, FKTN, ABCA4, DENND1B, EMSY, XRN1, SLAMF8, USP18, SUCO, HSP90B1, ASPN, RANBP6, ITGA1, LIG4, FST, ARID4A, ELL2, TMEM184C, OXR1, CEP290, GDAP1L1, XK, LSS, ATP7A, BTBD8, THAP2, ZBTB1, CUL4B, PIK3C2A, ERBIN, LANCL3, GPR173, VLDLR, RABGAP1L, ARL5A, RIF1, GPBP1, LZTFL1, TAF1, TMEM184A, CALCRL, RUFY2, CAPS2, CPAP, POSTN, DNAI4, ZHX1, NUPR1, MTCP1, LIN28B, COL11A1, KDM6A, ZBTB33, RABEP1, HECTD2, TINCR, RASGRP3, MTM1, FYTTD1, DCLRE1C, SH3BGRL, ZFYVE16, ARHGEF9, PBRM1, TRAF3IP3, CREB3L1, MPHOSPH10, REV3L, NRBP2, SNX13, MATR3, RESF1, SMC3, ACP7, ESF1, ESCO1, MAP1B, CPED1, PNPLA8, MYO5A, CPNE3, PKIA, HDGFL3, NRN1L, MKI67, FAT4, MTMR7, WNT2B, PHF20L1, ITGA7, WASHC4, CREBRF, PMS1, RAP2C, ABCA5, PIM2, CCNE2, PLEK, LACTB2, UNC93B1, CPEB4, EXOC5, ZSCAN30, UPK1A, REXO2, GPR162, CTBS, SLC30A4, COL3A1, UPK3B, ADRA1D, ARID4B, OGN, PTBP3, H2AC19, SEPTIN7, HMGCS1, UPF2, CYB5R1, TUT4, RASA2, PRP4K, OAS2, CREB1, PIWIL2, MIPOL1, PPEF1, TMEM161B, ARL5B, DSEL, NCALD, VPS35, RNF138, FAM76B, WRN, DZIP3, CDKL5, CFAP210, SACM1L, EFCAB8, F8, CCDC39, OAZ3, DNAJB9, YES1, ZMYM2, NHS, PPWD1, TASOR2, FRK, IFIT1, PTCH2, NR1I3, TBC1D15, TRIM23, BRCC3, KLF2, BBX, ZFP2, CDC27, COX6A2, ZC2HC1A, TTBK2, FLT3LG, PI16, SPIN4, LGALSL, STAG2, PLAG1, PIKFYVE, ADH1A, EDEM3, GABRE, SEMA4G, VMA21, OMD, SH3TC2, SLTM, NXT2, FAM169A, ROCK1, TET2, TMED5, SMIM15, TM7SF2, ASAH2, TLR3, MPHOSPH8, IZUMO4, PARP14, HLTF, PAPOLG, KANSL1L, ABCE1, DDX3X, LRIF1, H3C4, SANBR, EVI5, ATAD5, PICALM, ZNF445, PDS5B, ATP11B, OSR1, TET1, LAMP2, KIF20B, FMN1, TLE2, CACNA2D1, ABCC12, PCDHGB4, NUDT12, MINDY2, DNTTIP2, HACD4, TBC1D32, PRPF40A, GREM1, SP3, ALOX5AP, MYO9A, TTC14, TRPV2, MEDAG, PREX2, PHYHIPL, STK3, MOB1B, CDC50A, SPRY1, MAN2A1, GADD45A, RBM26, PHF3, RICTOR, CEP170, PTEN, CAV1, CARF, NOTCH3, ARHGAP29, KANTR, BMPR1A, MT-ND2, KDM7A, ZC3H6, RND3, STON2, EML5, TMTC3, RASGRF2, GATA3, U2SURP, FAM13C, PNISR, SLX4IP, FAM20A, SCAPER, ZFHX4, DNM1L, MX1, SWT1, TRAPPC2, NPFF, CMPK2, CDSN, ULBP1, IP6K3, PTPN4, IL20RB, APC, CAPN7, LYSMD3, RAP1A, SSB, ZEB2, IRF7, TIPARP, RB1CC1, LNPK, PPP4R3B, PDS5A, KRAS, RSBN1, NEGR1, CPXM1, CCDC50, CCDC88A, OSBPL8, SHOC2, LCORL, MEF2B, IFT74, PNMA1, PRAG1, PNLDC1, EBF1, CACNB2, POLK, SREK1, APOBR, RNF141, PGBD1, BRWD3, HSP90AA1, EFCAB3, MTERF2, DHX36, SNX32, RRM2B, PPIL4, CCDC122, GFPT2, RC3H2, ITGBL1, HDX, TRPM3, NAPB, GARIN1A, HYCC2, PPIP5K2, GULP1, MSI1, ABCG4, RLIM, IPO7, PLCB4, WAPL, DEPDC1, ZMYM5, ACSS2, ABCB7, CENPE, INTS6, MECOM, INTS6L, RAD50, TAB3, ADM2, ATP1A3, LUC7L3, CKAP5, KIF5B, SEC62, KATNBL1, HSD17B14, SLURP2, IL18, TSC22D2, RSAD2, STARD10, RBBP6, ODR4, TCP11X2, IRAG1, LOX, CEP85L, NEB, NEMF, MFAP3L, BNC1, TUG1, AP5M1, RNPC3, SENP8, SELENOW, DDIAS, UTP14C, DNAAF3, PRSS27, MT-ND4, SOCS4, RASA1, CSGALNACT2, GBP7, ALDH1L2, VEGFD, ALCAM, ELMOD2, PELI1, LRG1, FXYD3, CHAC1, LY96, N4BP2, FUNDC1, PRRG1, RSBN1L, PURA, ATP7B, GPCPD1, NBEAL1, KNL1, ZFP62, CCDC17, GGT7, YME1L1, FZD5, PANK3, CFAP43, TM6SF1, NSDHL, MEGF9, CIP2A, RP2, WWP1, DENND4C, NTRK3, DENND4A, DDR2, BCLAF1, GORAB, ADGRG6, ALMS1, TFPI, TTC3, MAGI3, TNFRSF18, ZNF431, MARCHF7, USP15, TLR4, CYP27B1, FILIP1L, PIEZO2, DOCK11, UBE3A, ACBD5, DOP1A, EPM2AIP1, RPGRIP1L, CASP12, GGT6, BRWD1, FTCD, ORC4, RAB39B, MRGPRF, CUL5, RPGR, PPIG, ACSL3, ROCK2, PTAR1, UBA6, TMEM123, GBP4, USP53, SHPRH, GPR75, SLC35A3, KRCC1, COPS2, PDE1C, SMARCAD1, NKTR, FBXO11, IKZF2, HMGN5, ARSJ, EIF2S2, SLC7A5, TNR, TPPP3, AMN1, CYSTM1, ATP2A3, RFX7, ADRA2A, SP4, STAT2, SCFD1, SYAP1, DYNC2H1, QKI, JMJD1C, UBA3, CORO2B, GRPR, BMI1, ACOT11, RNF13, SUSD2, CEP112, TXLNG, VEGFA, DMTF1, FGF2, TMX3, NOL8, LPP, FAM135A, PHEX, SLC17A9, XIAP, ENO2, CELF2, ELOVL6, DEK, ELAVL2, DPY19L4, COL5A3

Column: PTR-40-6154-s001.xlsx-Sheet1-Unnamed_112
Genes (242): FGFBP1, DGAT2, GIPC2, SEC14L5, MAB21L3, GSTA1, IL6, SCML4, AOX1, PLIN2, HMOX1, SYNGR1, GSTA3, RAB20, RPL22L1, CDCP1, FGF23, ENPP2, RASGEF1B, PDK4, NEURL3, PNLIPRP2, KRT14, NOS2, MYBPC3, SLC20A1, PADI2, ASGR1, MMP13, S100G, KRT16, FMO5, TCP11L2, CXCL5, IL1A, GCH1, ALOXE3, A4GALT, FER1L6, SLC15A3, FTL, ATP8A2, ABI3, PRKAR1B, CCDC78, NQO1, ICAM1, CSRNP1, BDH2, RGS4, CAMK2B, DPEP1, PITPNC1, DLGAP1, LIF, ICAM5, GSTM1, CTSW, ID2, AOC1, DNMT3L, CCN1, H4C8, LRRC24, GSTA4, AGT, NRXN2, TMEM179, CCL2, VGF, EPN3, ADAMTSL2, CPT1A, CCR7, H1-2, FAM180A, MSMP, ABCC2, DUSP6, VNN1, ZFP36, MMP10, VGLL4, EGR3, TBXAS1, C2, ABCD2, GSTA2, OLFM1, VTCN1, ACAA2, P2RX1, ACKR2, MGP, DEPDC7, GSTA5, MIMS2, UNC45B, LRRC4B, RNF183, NAPSA, DUSP1, AGRP, FRAT2, CAMP, ATP8B3, BTG2, RNASE1, CMYA5, BRICD5, ABCC4, DYRK3, FGFR3, EPAS1, PLET1, RBP2, CD300A, PRND, PLCB2, GP1BA, DUSP2, PDE2A, TTC36, ATP13A4, SMOC1, RNF43, LVRN, SLC1A2, PRDM9, SLC22A5, CCN2, PPBP, MMP8, PHOSPHO1, IER2, TMEM158, SH2D3C, CAGE1, PRTG, SLPI, PLIN4, ZXDA, SAA2, INPP5D, PPARG, EAF2, FOLR1, RHPN1, SAA1, TNS4, JUNB, P2RX7, DNAJC12, CCDC152, MMP3, RAPGEF5, FSCN2, LRGUK, NPPB, WDR93, SLC40A1, DUSP4, ALDH3A1, LIX1, TNFRSF9, EGR1, EPHX2, STEAP4, KCTD19, TNNT3, ID3, H2AC6, H4C9, F2RL3, CXCL1, FRYL, KLF11, SLC25A34, SNTA1, PRAM1, H2BC12, MAMDC2, GFI1B, CYFIP2, TRIM63, POU2F2, SYN2, ANGPTL4, EGR2, LGR6, GPC1, SLC39A4, KLK6, CCL11, ALPL, CEBPB, CNGA3, PTGS2, HSPB1, SLC43A2, SLC6A19, TESMIN, RPS29, LCN2, MARK1, GCLC, TMEM202, CALR3, OBSCN, MARCHF10, RGS8, HMGCS2, UBC, CXCL17, CCL17, ASB4, IER3, CSF2, KRT8, CFB, MTERF4, COQ8A, GABRR2, SGCA, GRHL1, PDE1B, GDF15, CAMK2A, ANGPT4, PIK3C2B, EHF, DRC9, EEPD1, TIMP4, CD300LB, FLCN, FOS, SVOP, DHRS3, PHLDA1, TBX2, CCNO

Column: PTR-40-6154-s001.xlsx-Sheet1-Unnamed_113
Genes (684): CDC50A, ITGBL1, ESCO1, TMX3, ARID4B, SLC16A3, HERC6, REXO2, SWT1, HHIPL1, MINDY2, NEXN, ABCG4, SLC7A5, CHMP4C, SAMD9L, NLRP2, LRP8, HDX, MT-ND5, KBTBD8, TRIB3, CENPF, FAM135A, REEP6, LZTFL1, PYCR1, SGCD, MTFP1, MAP1B, ROCK1, HECTD2, ZC3H6, HYCC2, RNF141, UTP14C, PCYT1B, CHAC1, SAMD10, SANBR, GULP1, HRH1, SFRP2, CD46, GDPD3, SETX, XPNPEP2, CAPS2, ACVR2A, VCAN, WFDC12, DENND2D, MTHFD1L, ERBIN, ABCC12, ACSS2, CORO2B, GADD45B, FDFT1, THAP2, IQANK1, KLK14, TUT4, GPR137C, PKMYT1, BTBD8, CD248, CRISPLD2, ATP10A, F8, RP2, ITGA7, TUBB2A, PNN, TAOK1, TNFRSF18, CEP170, PCDHGA8, KIF5B, ZFP62, SMC2, PBRM1, TENM4, ECEL1, RAB39B, STYX, COL3A1, SMARCA1, SLC7A1, SHOC2, CCDC66, PRSS27, SLF1, KIF20B, P2RX3, CREB3L1, RBM26, C1GALT1, HMGCS1, FAM131B, SUSD2, THPO, TRIM46, TASOR2, MTCP1, PRP4K, CNGA2, CD2AP, PTPN5, EIF5B, RSBN1, STON2, MMAB, ITIH2, ZFX, YES1, PANK3, LARP4, ADAMTS6, PSD3, MBNL1, MYO9A, TG, TRIP11, DDAH1, BNC1, SCOC, FCHO2, VEGFD, CENPQ, YTHDF3, ZNF431, BRWD3, PHIP, DZIP3, FMN1, RBBP8, SEMA6A, CLOCK, COPS2, ADAMTS5, ALCAM, TUBB2B, MT-ND4, AFAP1L1, INSIG1, TTYH1, ROCK2, PHYHIPL, UBE2C, MYBL1, MT-ATP6, TRMU, PSIP1, LRRC17, HTRA1, SAMD5, ADAM8, PSPH, CCDC82, CLCN1, TPR, NSDHL, NOL8, RBM41, ANKRD35, MTM1, E2F7, MX1, PRPF39, CFAP210, HOXD3, CHM, ZGRF1, DUSP23, PDS5B, NCAPG2, ASCC3, FUBP1, ERG28, MBLAC2, CCDC39, CENPE, NEMF, MYADM, ATRX, CCDC18, EIF2S2, PGGT1B, SMARCAD1, NSRP1, PHGDH, ALOX5AP, FGF21, RTN4RL2, LYSMD3, ODF2L, BUB1, RBMS3, BRCA2, ANKRD1, RSAD2, SMC5, IPO7, RBM25, SPON2, PLCB4, FANCB, TRIM69, CAV1, PPP4R3B, COL1A1, RAB30, LUC7L3, WWP1, RANBP2, TIGIT, PANK1, SV2A, PKP1, DHRS9, ELL2, WT1, SH3TC2, SEPTIN7, NTRK3, MATR3, FNBP1L, GLCCI1, MARCHF7, PMVK, CDC6, DPY19L4, CEP83, CHIC1, PLAG1, DYNC2H1, TRIM43B, CLN3, HSD17B7, MTMR7, CCNC, BRAF, POLR3G, WDR38, NXPH4, SLC6A9, NUSAP1, NFAT5, MEGF9, EXOC5, RO60, SHMT2, MGA, THY1, ZSCAN30, CHD9, SORBS2, DOCK11, RASGRP3, OSTN, CHEK1, SCAI, VGLL3, ATP11C, ATM, COL28A1, KLF8, LRRC4C, GRAMD2A, ERO1A, ANGPT1, POLA1, PAPSS2, TANK, TMEM95, SCAPER, NIPBL, TCEA3, TLR3, EPHA4, CKAP5, GPR75, STC2, CDC27, CYB561, IKZF2, RFX3, PCK2, THOC2, SMC6, FAR1, TGFBR2, ATAD5, FBXO48, TIMP3, HELLS, DHCR24, KIRREL3, SYCP1, TMEM184C, GLS, ZBTB20, JMJD1C, BCAT1, DNAAF3, PLEKHA4, TBC1D31, DOC2A, CLK1, FILIP1L, RASA1, NAA15, H2AC19, SH3BP2, EFNA2, BCL3, PGBD1, TASOR, ADRA1D, SYN3, ELOVL6, LMBRD2, PPP2R3A, EIF3A, MAP2K6, RGS11, AFAP1L2, PIEZO2, LRRC27, ASPN, CEP112, RFX7, ZBTB37, PDE1C, MAN2A1, FBLN2, ALDH1L2, SOAT2, ARSJ, MT-ND6, LRP2BP, CD34, SCX, LAG3, ZKSCAN8, CENPC, KRAS, NCAPG, HAUS3, ACSL3, TNFAIP6, ZFYVE16, OSBPL8, PREX2, INTS6, MIS18BP1, MUC2, SC5D, MBNL2, UPF3B, MT-ND2, ANKRD12, OAZ3, ABCA4, RBPMS2, MKI67, PI15, LDLR, PROKR1, SMC3, GGT6, BMPR2, CACNA2D1, PWWP3B, LRCH2, RESF1, ATAD2, PCDHGB1, ARHGAP5, ZYX, CBLN3, CXCL10, MYBL2, PKIA, GADD45G, COL5A3, TM7SF2, BCORL1, APPL1, LRIF1, HAS1, REV3L, AACS, SSB, ADAM9, PALS1, EPRS1, NOX4, CALCRL, YTHDC2, NPR3, KNL1, ESF1, SETD2, DIAPH3, TMTC3, SELENOW, TBC1D8B, ADGRE5, TUBB3, ASNS, SACS, PNMA1, FASN, MVK, GLP2R, ACACA, RB1CC1, CDSN, CASP8AP2, ALDH18A1, ELAVL2, AKAP11, PTBP3, GP1BB, PLA2G4B, CDHR1, TRAF3IP3, NECAB3, KIF21B, CAV2, G2E3, VEPH1, SLC35G2, DEK, ULBP1, STARD4, ZMAT1, NUPR1, SLC18A2, ATR, BDP1, TOP2B, XIAP, PCM1, FAM124A, CFAP251, PTPN4, GPT2, TRPM7, USP9X, FXYD5, PLA1A, STAG2, GRIA1, ZDHHC21, BLM, MANEA, SLTM, MAST1, EEA1, PRR22, GJB5, UVSSA, HMGCR, SHPRH, NCALD, EFCAB3, VPS13A, GPBP1, NPAT, LIPG, PDP2, IGF1, SCLT1, IGIP, MTHFD2, PURA, GCC2, PTCH2, RIF1, OAS2, RHBDL1, TMED5, KTN1, CNTD1, GBP7, BCLAF1, CEP162, PCDH18, LRRCC1, ZFC3H1, DUSP8, UGGT2, SMIM15, FLRT2, KIF11, MAGI3, MPHOSPH8, ZBTB41, MYSM1, TMC3, RPS6KA3, CCN4, PKNOX2, FBLN5, NEB, MAP2, CCDC15, GDAP1L1, DACH2, DEPDC1, TM6SF1, FGF2, NRN1L, CEP290, ENO2, FXYD3, ACSL4, LSS, PHF20L1, CENPK, GPR39, NUAK2, CWF19L2, IFI44, SPOPL, ZMYM2, KRT80, GATA3, BCL11B, DCHS2, AKAP9, CHRD, COX6A2, ACLY, TLR1, BRIP1, SH3BGRL, CSPP1, TLR7, CLCN6, FAT4, TAS1R2, CIP2A, ACBD5, SASS6, PRR33, ABCB7, DENND4A, CCDC17, MSMO1, SEMA4G, GALE, PCYT2, KLK10, MT-ND1, TMT1B, ATP13A3, JRKL, APLN, BRCC3, CATSPERD, ZNF148, RGS2, KPNA3, PPIG, CCNE2, FAM20A, FAM111A, FDPS, STAT2, FCRLB, LCORL, PRUNE2, ZFP37, TNR, DIAPH2, GARIN1B, OSR1, INHBA, ADAMTS1, UBE3A, UPF2, CCDC34, PHEX, CHML, MOSPD2, APC, SLC27A3, ECM1, ANKRD26, CYB5R1, ITGA1, CCAR1, SLC7A11, AIG1, SLAMF9, DMXL1, APOBR, ONECUT2, KLHL28, STX1B, LGI4, WASHC4, SPACA6, SCD5, DNM1L, ESCO2, HLTF, SNX13, TTK, COXFA4L2, TUBA1A, IDI1, BOD1L1, CCDC88A, OGN, HGF, ZNF292, SCD, HMGN5, E2F2, ADGRG6, ARHGAP29, ACAT2, USP34, HSP90AA1, HACD4, OAS3, MVD, KIF18A, TDRKH, RNF144B, SNAI2, NPFF, PCMTD1, TMSB10, SLC1A5, UBA6, PSAT1, CEP295, HOOK3, TLCD3B, RNPC3, DDIAS, ZNF260, CTH, SMC4, NBEAL1, KRT19, ZCCHC7, DHCR7, FAM199X, RUNX1T1, RSF1, LFNG, PRKG2, STK3, MAP9, MASTL, PIK3C2A, GPR35, PRRG1, DCN, ZDHHC20, KANTR, ANK2, FNDC1, SPNS3, ANGPTL6, FABP5, TAF1, CNTLN, MAP3K14, TRPM3, LPAR4, ATP2A3, TTC14, IFT74, PRELID2, AARS1, U2SURP

Column: PTR-40-6154-s001.xlsx-Sheet1-Unnamed_116
Genes (414): HMGA1, DTYMK, SHANK2, PSMC5, PRMT1, CFAP161, CIMAP1C, TIMM10, GSTA2, PIK3R5, GRHL2, GSTA4, SLC39A4, RPS19, ALPL, GPC1, MOCOS, CELA1, RNASEH2C, EXO1, AQP8, PLET1, ETV4, DLGAP2, ATP5MC3, RANGAP1, PSMB6, RELT, SHMT1, PSCA, ICA1, CDCA5, SOD1, PLIN4, DCTD, NSMCE1, COMTD1, USP50, B3GNT3, TMEM171, ID3, CDT1, TONSL, SMDT1, TBL3, KLK9, EPN3, LRRC4B, KRT6A, RRM2, SNRNP25, IL1A, ASTN2, CSF1R, DLK2, MAMDC2, PKP3, RRP9, DSCC1, DMKN, PCDHA9, ANGPTL4, RRM1, POLR2F, POMP, KLK6, NLRC3, HSPBP1, TMEM179, SNTA1, PSMB3, PFDN6, SMAD9, RUVBL2, ACYP1, MRPS24, LRP4, PDE1B, RFC3, TIMELESS, HAUS5, MMP3, CADM4, GFI1B, BLVRB, LRRC8D, PCNA, NUBP1, PHOSPHO1, ADGRF5, CTSW, STEAP4, ATP1A3, SELENOH, TBC1D2, SERP2, TYMS, DOK7, RMI2, SYT8, CEBPB, TCF19, MED18, UHRF1, SLCO4A1, GSTO1, BOK, KCNAB2, TALDO1, DYRK3, GIPC2, TNNT2, GSTP1, MARCHF10, LIG1, IER3, RFC4, ZSWIM7, CDC6, TIGD3, POP5, GTF3C5, MCM7, BCL2L15, DDX39A, THEM6, SPC24, ALYREF, AFP, KRT76, GSTA1, ZBTB7C, PLAUR, DUSP4, IBA57, ITGB7, MCM6, SYN1, CCDC184, MMP24, COQ6, ENTPD5, WFDC3, ENDOG, KLK10, KRT84, TXN, CHD1L, PRDX6, CDCA7, SNRNP40, DNMT3L, TIMM50, DNAJC12, PRAM1, PRKAR1B, PSMC3, NSL1, SPRR2B, RPS29, GMNN, TAFA5, UNG, RDH13, CCDC85B, PSMD2, ELFN1, LRRC14B, HMGCS2, MCF2L, DNMT1, MMP10, ASIC1, RAN, ASGR1, MRPS28, TSFM, CHTF18, GSTA5, CPT1A, ITPRIPL2, NME1, RAD54L, OBSCN, SIVA1, EPHX2, GSR, CHAF1A, DNAAF2, PDE2A, NKAIN1, TMEM158, AUNIP, CD300A, AIF1L, GRWD1, MRPL12, UQCR10, ATP5F1E, ATP5ME, HEY1, PRDX1, GREB1, UPK3BL1, EPPK1, CDH24, DNPH1, UQCC2, PSMD13, ALDH3A1, HPDL, TIGIT, BDKRB2, COPRS, PSMB4, ADSS1, INPP5D, BRICD5, DNAJC9, NOS2, ACSBG1, MYBPC3, KRT14, AGRP, CPNE5, ANK1, PSMD4, CAMK2A, POLD1, PBK, COQ7, NXT1, SBSN, MCM5, PADI2, RAPGEF5, LIPT2, IFRD2, MAB21L3, SNRPD2, CHAF1B, RPA1, H2AJ, TK1, NAGPA, SEC61B, BAMBI, PTGES2, TESMIN, ADORA2B, NGEF, SLC25A34, RPLP2, TM4SF1, RNASEH2A, KRT8, ZXDA, SLC6A7, LPO, FOSL1, WDR89, PSMC4, TNFRSF21, RNF183, NRXN2, UQCRQ, NECTIN1, ABHD3, GSTA3, CDC45, AQP3, CCDC124, CMC2, TRIM29, ZNRD2, H2AZ1, TIMM13, CAD, DUOX1, MCM10, PSMB5, ETV5, FRAT2, MARK1, TXNRD2, ESD, NMRAL1, PSMB7, IL12RB1, POP7, MCM3, CCNE1, PPARG, KLHL21, GSDME, KRT5, CCL8, MCM2, NUP85, SOD2, FEN1, PSMA5, RAD51, LGR6, UAP1L1, S100A3, NEURL3, CD300LB, SAA1, PTPRN, GJB4, CSRNP1, SLC16A5, M1AP, RAMP3, VTCN1, SLC25A5, MRM3, HINT1, SLC11A1, TMEM238, MTLN, GINS1, COX5A, CAMK2B, HAUS4, DUT, CBR3, SSTR5, AOC1, PLB1, VGF, UBE2T, CYTH4, PRR7, FOXN1, DPY19L1, SLC20A2, GUK1, GSTO2, OLFM1, LRRC24, MYO16, DNA2, RAP1GAP, RPA2, CENPS, RFC5, DUSP2, TNS4, TMEM132A, PTRH1, NDUFA2, CCNO, NUDT8, LRRC73, AARSD1, PSMA7, SLC16A11, PSMC2, UPP1, FBXO2, TNFRSF9, VNN1, DEPDC7, IL27RA, KRT86, LCN2, CALR3, NHP2, CAMP, DUSP9, NQO1, ODC1, DRC9, PARS2, SERPINB2, MSMP, NIP7, BDKRB1, MYBL2, NFATC2, B4GALNT3, SERPINE1, ASF1B, SELP, RECQL4, DGAT2, EEF1A2, TREML4, ID2, HSPB8, FAIM2, ID1, POLA2, ABI3, NUDT1, PHB1, GADL1, COXFA4, POU2F2, CDCP1, SDHB, MRTO4, TUBA4A, RAB37, POLR2H, EPB41, PFN2, MXD3, DCTPP1, ABCC3, RFLNB, LTBP1
